Paper: PMC3947588
Gene lists read by software from the paper's tables and supplementary files (Rummagene). Names were converted to human gene symbols, whatever the organism studied; row order is not kept.

Column: v1.xml-Table_3-Target
Genes (6): ALOX5AP IL1B TNF PLA2G2A CCR2 SELP
